Paper: PMC11816803
Source: Rummagene, which extracts columns of genes from supplementary tables. Genes are given as human symbols even where the study used another organism, and not in the table's order.

Column: ijms-26-00890.nxml-Table_2-CCND1_Correlated_Gene
Genes (25): BAMBI, CHPF, CNN2, COL1A1, COL1A2, DUSP4, DUSP6, ETV4, ETV5, FBN1, FRMD6, HAS3, HIVEP3, HMGA2, KIF26B, MMP2, MYEOV, PHLDA1, PLK2, PMEPA1, SPRY1, SPRY2, SPRY4, TGFA, TNS4

Column: ijms-26-00890.nxml-Table_2-CCND1_Correlated_Gene_1
Genes (24): AKAP13, AP1S3, CBARP, COL5A1, COL6A3, CYGB, EDAR, ETV1, INHBA, LRRC8A, MIDN, N4BP1, PDGFB, PDGFRB, PIP5K1C, PRAG1, PRDM1, SHB, SHC4, SIGLEC15, SMIM3, SPRED1, SPRED2, TLE3

Column: ijms-26-00890.nxml-Table_3-CCND1_Correlated_Gene
Genes (23): AIFM1, CDKN2A, CEP70, CHTOP, CR1L, ERBB4, ERICH5, FBXO43, HIBADH, KATNAL2, KLHL32, MBOAT1, MCCC1, NRG4, PLAAT1, PTGS1, RIOX2, RTP4, SAYSD1, SEMA6D, SVOPL, TMEM14B, VPS45

Column: ijms-26-00890.nxml-Table_3-CCND1_Correlated_Gene_1
Genes (24): APOA1, CAND2, CCNE1, CEP43, CP, DDO, FAAH2, FABP3, HERC5, HSPBAP1, ICA1L, IL12A, IQCC, MX1, NECTIN3, NFS1, NHLRC1, NIT2, OPTN, PARP12, PDHA1, PLIN5, PRKCD, RUVBL1
